Paper: PMC11172330
Source: Rummagene, which extracts columns of genes from supplementary tables. Genes are given as human symbols even where the study used another organism, and not in the table's order.

Column: ijms-25-05806.nxml-Table_2-Gene_Symbol
Genes (6): ACTB FOXO1 GAPDH MTOR PIK3CA PTEN
